Paper: PMC10189148
Source: Rummagene, which extracts columns of genes from supplementary tables. Genes are given as human symbols even where the study used another organism, and not in the table's order.

Column: fimmu-14-1162669.nxml--Marker
Caption: of antibody staining to identify membranes, nuclei (single cells), and filter the background ( **Table 1**)  Immune mass cytometry metal-labeled antibodiesCD45ROCCR6CD137ICOSPD-L1CD68MPOPD-1CD11cCD73HLA-DRCD163Granzyme BCD11bCD14FOXP3TIM3CD66bLAG3CD39IDO-1Ki-67VISTAβ2-microglobulinCD19CD8aCD33B7-H3CD45CD94OX40CD3eCD4CytokeratinGAPDHNaKATPase
Genes (24): FOXP3, PTPRC, CEACAM8, GAPDH, CCR6, TNFRSF4, CD163, VSIR, CD14, TNFRSF9, CD4, CD33, NT5E, CD274, ICOS, KLRD1, CD276, ENTPD1, LAG3, CD19, CD68, MPO, IDO1, HAVCR2
